Source: Rummagene, which extracts columns of genes from supplementary tables. Genes are given as human symbols even where the study used another organism, and not in the table's order.

Genes (7): TRIM13, TRIM16, TRIM21, TRIM23, TRIM39, TRIM41, TRIM63
Column: fphar-13-999380.nxml--Name
Caption: TRIM proteins has given an impetus to developing some potential drug designs shown in **Table 6**  Representative drug designs targeting TRIM proteinsTRIM24TRIM19TRIM16TRIM14TRIM28TRIM59TRIM67

Genes (7): PML, TRIM14, TRIM16, TRIM24, TRIM28, TRIM59, TRIM67
Column: fphar-13-999380.nxml--Target
Caption: TRIM proteins has given an impetus to developing some potential drug designs shown in **Table 6**  Representative drug designs targeting TRIM proteinsTRIM24TRIM19TRIM16TRIM14TRIM28TRIM59TRIM67

Genes (21): TRIM21, TRIM22, TRIM23, TRIM25, TRIM27, TRIM31, TRIM35, TRIM4, TRIM40, TRIM41, TRIM46, TRIM47, TRIM52, TRIM54, TRIM58, TRIM59, TRIM6, TRIM65, TRIM69, TRIM7, TRIM72
Column: DataSheet1.docx-0-Name
Caption: Click here for additional data file

Genes (17): AKT1, ANXA2, BCL2A1, DDX3X, FLNC, KRAS, MAVS, MGMT, NLRP3, NOD2, PDK1, PPARA, PPM1A, PTPN11, RIGI, SMAD4, TRAF3
Column: DataSheet1.docx-0-Ubiquitination_targets
Caption: Click here for additional data file

Genes (15): TRIM2, TRIM21, TRIM24, TRIM25, TRIM28, TRIM31, TRIM32, TRIM37, TRIM44, TRIM47, TRIM52, TRIM59, TRIM6, TRIM66, TRIM67
Column: DataSheet1.docx-1-Name
Caption: Click here for additional data file

Genes (6): TRIM13, TRIM14, TRIM16, TRIM29, TRIM47, TRIM65
Column: DataSheet1.docx-2-Name
Caption: Click here for additional data file

Genes (6): TRIM13, TRIM14, TRIM31, TRIM44, TRIM47, TRIM52
Column: DataSheet1.docx-4-Name
Caption: Click here for additional data file

Paper: PMC9561884
